Paper: PMC7605647
Source: Rummagene, which extracts columns of genes from supplementary tables. Genes are given as human symbols even where the study used another organism, and not in the table's order.

Column: pone.0241716.s001.docx-0-Unnamed_0
Caption: were found in EDL muscle (The original blot images can be found in the **S1 File**)  (DOCX)  Click here for additional data file
Genes (8): GAPDH, HSPD1, NDUFB8, PPARGC1A, SDHA, SDHB, UCHL1, UQCRC2
